Paper: PMC6604454
Gene lists read by software from the paper's tables and supplementary files (Rummagene). Names were converted to human gene symbols, whatever the organism studied; row order is not kept.

Column: 12920_2019_546_MOESM4_ESM.xlsx-Non_significant-Gene_Symbol
Caption: A total of 5201 articles were identified in the systematic review, and 159**4**  Table S4. Genes without significant contribution to human cleft palate. (XLSX 38 kb)
Genes (70): SPRY2, SUMO3, EGF, MMP1, WNT3, TCOF1, FGF10, EDN1, CRISPLD2, EPHX1, MTHFR, TGFB3, HHIP, VAX1, GABRB3, BMP4, MSX1, TBX1, DLX3, MTR, NECTIN1, MYH14, EPHB2, CBS, FOLR1, MTHFD1L, SATB2, TNP1, IRF8, EPHB3, OFD1, TCN2, ANKS6, SLC19A1, GSTP1, SHH, NECTIN2, TP63, RARA, IRF6, TGFBR1, JARID2, CHD7, MICA, COL2A1, TFAP2A, SUMO1, EYA1, SOX9, GRHL3, SUMO2, TIMP3, NAT2, GABBR2, TGFA, ADH1C, SMAD1, CYP2E1, CLPTM1, MTHFD1, CHRNA4, SKI, GSTM1, MTRR, MMP9, SLC7A5, CYP1A1, PVR, BCL3, FGFR1

Column: 12920_2019_546_MOESM3_ESM.xlsx-Significant-Gene_Symbol
Caption: articles were identified in the systematic review, and 1594 duplicates were removed. The remaining **3**  Table S3. Genes with significant contribution to human cleft palate. (XLSX 89 kb)
Genes (130): CYRIA, IRF6, MID1, FGF18, ASS1, MTR, TGFB1, BHMT2, SUMO1, CYP1A1, ZNF236, NOS3, FGF1, ASL, BMP7, STOM, ALDH1L1, TNS1, SLC25A13, RYK, UBB, PAX9, ROR2, PAX7, WNT3, TPM1, ABCA1, ARNT, MSX1, NAT2, CBS, NECTIN2, PAX6, WDR1, MN1, NECTIN1, CYP1B1, TCOF1, SDC2, PDGFRA, SLC19A1, IRF7, NOG, STAB2, BCL3, FGF10, COL11A2, SLC6A4, NAT1, BHMT, FGFR3, FGFR1, GRHL3, RARA, TULP4, JADE1, GDF6, FGF8, AHCYL2, PRSS35, DHFR, FGF2, NTN1, MTHFD1, WNT3A, JAG2, MAFB, AXIN2, FOXF2, VAX1, GSTP1, MYH9, PCYT1A, FOXE1, MMP25, UGT1A7, TBK1, MMP3, FGFR2, BAALC, CRISPLD1, JARID2, ABCB1, COL2A1, ZNF385B, LEF1, TPH2, TP63, GREM1, WNT10A, WNT5A, BMP4, TFAP2A, ADH1C, BMP2, SERPINA6, FGF19, TCN2, PAH, FGF3, PDGFC, GAD1, TBX22, SLC2A9, TIMP2, ARHGAP29, ABCA4, MTRR, FGF4, TGFA, MLLT3, RUNX2, SP8, ERBB2, GCH1, DDC, SMC2, GABRB3, TBX1, PAX3, FGF9, RHPN2, TGFB3, PTCH1, FGF7, MTHFR, WNT11, CDH1, CRISPLD2, GSTT1

Column: 12920_2019_546_MOESM1_ESM.xlsx-Sheet1-Gene
Caption: mini extraction kit (QIAGEN) or the miRNeasy mini extraction kit (QIAGEN), as previously described [**1**]  Table S1. PCR primer sets used in this study. (XLSX 12 kb)
Genes (30): BMP2, GAPDH, FGFR2, SUMO1, MLLT3, MSX1, NTN1, WNT5A, RHPN2, STOM, ZNF236, PAX7, FGFR1, NOG, SMC2, TGFA, TBK1, PAX6, JADE1, ARNT, GSTP1, CRISPLD1, GCH1, TNS1, JARID2, MYH9, MTHFD1, RUNX2, ERBB2, FGF1
